Paper: PMC8395830
Source: Rummagene, which extracts columns of genes from supplementary tables. Genes are given as human symbols even where the study used another organism, and not in the table's order.

Column: ijms-22-08789.nxml--Gene
Caption: ATs, and 1 AD. Detailed information on the differentially expressed ASEs is listed in **Table 1**  Detailed information of 33 cancer-specific ASEsPPFIA4ST6GAL1RACGAP1TMEM213SH3D21GADL1ELF5PCZNF44RALBP1COL4A6C7orf41FGD3WNK1SLC17A3APOC1SCARB1SYKUBE2D2DCAF11CYFIP2CRYABFAM149A
Genes (23): MNMIP1 CRYAB APOC1 ELF5 ST6GAL1 CYFIP2 RALBP1 GADL1 TMEM213 PPFIA4 UBE2D2 COL4A6 RACGAP1 WNK1 DCAF11 PC ZNF44 SLC17A3 FGD3 MTURN FAM149A SCARB1 SYK
